Gene lists read by software from the paper's tables and supplementary files (Rummagene). Names were converted to human gene symbols, whatever the organism studied; row order is not kept.

Genes (1209): AADAC, AADACL2, AAK1, ABCB11, ABCB5, ABCC3, ABHD10, ABHD17C, ABRAXAS2, ACAN, ACOT11, ACRV1, ACSF3, ACSL5, ACTRT1, ADAM28, ADAM7, ADAMTS13, ADAMTS17, ADAMTS6, ADAMTSL5, ADCY8, ADD2, ADGRF1, ADGRF5, ADGRG2, ADGRG4, ADH6, ADRA1B, AFF3, AGBL1, AHNAK2, AHSG, ALDH3A1, ALKAL1, ALOX12, ALOX15, ALOXE3, AMELX, AMER3, ANHX, ANK1, ANKFN1, ANKRD11, ANKS4B, ANO7, ANP32A, ANTXR1, ANXA10, ANXA2, ANXA8L1, AOC1, AOC2, APBA1, APOB, APOBEC1, APOF, APOL6, AQP2, AQP5, AQP6, ARFGEF3, ARFIP1, ARHGAP1, ARHGEF10, ARHGEF16, ARK2C, ARL10, ARL14, ARR3, ASAP2, ASB12, ASCL1, ASCL3, ASF1A, ASPG, ASPHD1, ASPHD2, ATG9B, ATP1B1, ATP2C2, ATP9A, ATXN1L, ATXN3L, AVPR1B, AXDND1, B3GALT1, B3GNT3, B3GNT7, B4GALNT3, BAGE, BAGE4, BAIAP2L2, BCAN, BCAS1, BCL10, BCL2L1, BLACAT1, BLTP3A, BLZF1, BMP3, BMP7, BNIPL, BORCS8-MEF2B, BPIFB3, BPNT1, BTBD16, BTN2A1, C12orf56, C12orf75, C14orf119, C15orf62, C16orf78, C19orf33, C1orf116, C1orf226, C1orf87, C20orf173, C22orf31, C5orf58, C6orf132, C6orf141, C9orf153, CA14, CA6, CACNA1A, CACNA1B, CACNG2, CACNG6, CACNG8, CACUL1, CALB2, CALHM1, CALHM3, CALML5, CALN1, CAPN13, CAPN8, CAPN9, CAPZA2, CARD14, CARNMT1, CATSPERG, CBLC, CCDC179, CCDC185, CCDC197, CCDC54, CCDC57, CCDC62, CCDC68, CCK, CCL13, CCL15, CCN6, CCP110, CCR6, CD177, CD2AP, CDC14B, CDC42BPA, CDCP1, CDH16, CDH23, CDK18, CDK5R1, CDKL5, CDR2L, CDS1, CDSN, CEACAM5, CELSR2, CEND1, CENPF, CENPL, CES3, CFAP100, CFAP263, CFAP65, CFAP73, CFAP97D1, CFHR4, CGB3, CGN, CHAT, CHMP5, CHRNB2, CHTOP, CIMAP1D, CIMIP1, CIMIP2C, CIMIP4, CISH, CKLF, CKMT1A, CLCA1, CLDN17, CLDN19, CLDN23, CLDN9, CLIC3, CLN5, CLN8, CLVS1, CLYBL, CNNM1, CNNM2, CNOT4, CNPY3, CNTNAP4, COL25A1, COL27A1, COL9A1, COLGALT2, COX11, CPA5, CPNE6, CPTP, CRACD, CRB1, CRCT1, CREB3L3, CREG2, CRHR2, CSAG1, CSF2, CSH1, CSN2, CSNK2A1, CSRP3, CST6, CT45A1, CT45A5, CT47A11, CT47B1, CT83, CTAGE6, CTF1, CTNNA3, CTSE, CXCL10, CXCL17, CXCL5, CXCR2, CXorf51A, CYP11B1, CYP17A1, CYP19A1, CYP26B1, CYP2C18, CYP2C19, CYP2D6, CYP2S1, CYP3A43, CYP3A7, CYP4A11, CYP4B1, DACT3, DCAKD, DCD, DCLK3, DCTN1, DDX19A, DEFA6, DEFB119, DEFB123, DFFB, DGKH, DHX34, DHX57, DIO1, DIPK2B, DIS3, DIS3L2, DISP3, DKK4, DLGAP2, DLX1, DLX2, DLX3, DLX4, DLX6, DMBX1, DNAAF3, DNAH2, DNAH6, DOK4, DOK7, DPPA3, DQX1, DRC4, DRD1, DRD3, DRD5, DSC3, DUOXA1, DUT, DUX3, DZIP1L, ECT2, EFCAB12, EFHC2, EFNA1, EHHADH, EIF5B, ELAVL2, ELAVL4, ELF5, ELMO3, ELOB, ELOVL6, ELSPBP1, EMID1, EMILIN3, ENPP6, ENTPD8, EPB42, EPHA6, EPPK1, EPS8L1, ERBB2, ERBB3, ERG28, ERI2, ERLN, ERN2, ERVW-1, ESF1, ESM1, ESPL1, ESR1, ESRRG, ETNPPL, ETV4, EZR, F2, F5, FA2H, FABP7, FAM117B, FAM131B, FAM153A, FAM194C, FAM24A, FAM25A, FAM3D, FAM47A, FAM9A, FBP1, FBP2, FBXO27, FBXW10B, FGF6, FGFR1, FGFR2, FIBCD1, FLYWCH2, FOXA3, FOXD2, FOXF2, FOXP3, FOXQ1, FOXR1, FSCB, FSCN3, FUNDC2, FUT2, FUT3, FUT5, FXYD4, GAB2, GABRA2, GABRB1, GABRB2, GABRP, GABRR2, GAD1, GALNT3, GALNT5, GDNF, GFRA2, GIPC3, GJB2, GJB3, GJB4, GK, GK5, GKN1, GLRA3, GLYAT, GMCL2, GNAZ, GNG13, GNGT1, GOLGA6A, GOLGA8F, GOLGA8S, GOT1L1, GOT2, GP1BA, GP6, GPALPP1, GPCPD1, GPR142, GPR15, GPR3, GPR31, GPR35, GPR87, GRID2, GRIK3, GRIN1, GRM2, GSG1L, GSTT4, GYG2, H1-2, H2AC14, H2AC17, H2AC19, H2AC21, H2AC25, H2AC7, H2AC8, H2BC1, H2BC14, H2BC17, H2BC21, H2BC26, H3C11, H3C15, H3C7, HAP1, HAPLN1, HAS3, HAVCR1, HBS1L, HCAR1, HEPACAM, HES1, HGS, HHIP, HID1, HIF3A, HK2, HKDC1, HMGA1, HMGA2, HMGCS2, HMX1, HNF4A, HOATZ, HOXA2, HOXB13, HOXB7, HOXB9, HOXC4, HOXC5, HOXD11, HOXD13, HOXD4, HR, HS3ST1, HS3ST5, HS6ST2, HSF5, HTR1B, HTR3C, HTR3D, HYAL1, HYAL4, IBA57, ICMT, ID1, IFI27, IFNA5, IFNB1, IFNL3, IGDCC4, IGF2BP2, IGLON5, IGSF9B, IL17C, IL17F, IL1RN, IL21, IL24, IL26, IL31RA, IL38, IL40, IMPACT, INAVA, INHBC, INHBE, INO80D, IQCF2, IQCH, IRX5, IRX6, ISCA1, ITGA11, ITGA2, ITGA3, ITGAD, ITGB6, ITGB8, ITIH6, JAKMIP3, JPT1, JUP, KAZN, KBTBD12, KCNA1, KCNA10, KCNA3, KCNC2, KCNE1, KCNK1, KCNMA1, KCNN4, KCNV2, KCTD13, KCTD7, KDM4C, KIF18B, KIFC2, KIR2DS4, KIR3DL2, KISS1, KLC4, KLHDC4, KLHL14, KLHL20, KLHL23, KLHL28, KLHL33, KLK2, KLK6, KLK8, KLRG2, KNDC1, KNG1, KNL1, KRT13, KRT15, KRT16, KRT25, KRT33A, KRT38, KRT7, KRT8, KRTAP1-1, KRTAP12-2, KRTAP2-3, KRTAP4-12, KRTAP9-2, KSR2, KYNU, LAD1, LAMA1, LAMA3, LAMB3, LAMC2, LBX1, LCE3D, LCORL, LDHAL6A, LDLRAD1, LEMD1, LFNG, LGALS12, LGALS14, LGALS7, LGALS7B, LGR5, LHFPL1, LIG4, LIM2, LIN28A, LIPH, LIX1, LMOD3, LMX1A, LPCAT4, LRAT, LRP8, LRRC31, LRRC4B, LRRN1, LRTOMT, LTBP3, LY6G5C, LY6K, LYZL6, MAB21L4, MAGEA10, MAGEA11, MAGEA6, MAGEB1, MAGEB10, MAGEC1, MAJIN, MALL, MANEAL, MAP6D1, MAPK15, MASP1, MAZ, MBD3L1, MBOAT2, MCU, MECOM, MEGF10, MEGF11, MEN1, MFSD2A, MGLL, MIA, MICB, MID1, MIGA1, MINDY1, MLLT1, MLN, MLPH, MMEL1, MMP28, MON1B, MPHOSPH6, MPZL2, MRAP2, MRGPRD, MRGPRX4, MROH2B, MRPL30, MRTFB, MS4A15, MS4A6E, MSL3, MSMB, MST1R, MSX2, MTCL1, MTMR11, MTNR1B, MUC1, MUC12, MUC16, MUC17, MUC22, MUC3A, MUC4, MUC5AC, MUC5B, MUC6, MUC8, MUCL1, MUCL3, MYH15, MYOG, MYORG, MYOZ3, MYRF, NACC1, NAF1, NAP1L1, NAV2, NBPF3, NCBP2, NDNF, NDUFAF5, NECAP1, NECTIN4, NEK2, NEUROD6, NFAM1, NKAIN2, NKAIN4, NKX2-3, NKX3-1, NKX6-1, NLRP14, NMNAT2, NMRK2, NMU, NODAL, NOL6, NOS1, NPAP1, NPBWR2, NPC1L1, NPHS2, NPR3, NPSR1, NQO1, NR1I2, NR2E3, NRAP, NRG1, NTN5, NTSR1, NTSR2, NXF3, NYAP2, OASL, OBP2B, ODAD1, OLIG2, OMG, OPA3, OPCML, OPRK1, OR10A2, OR10T2, OR11A1, OR1C1, OR2B2, OR2B6, OR2C1, OR2C3, OR2H1, OR3A3, OR4N4, OR4X2, OR52K2, OR5F1, OR5H1, OR5T2, OR6N1, OR6Y1, OR7A17, OR7D4, OR7G3, OR8D2, OR8J1, OR8U1, OSBPL11, OTOP2, OTUD7A, P2RX3, PAGE4, PANK3, PANX2, PAQR6, PAQR9, PARP4, PAX4, PAX5, PAX9, PCDH1, PCDH15, PCDH17, PCDH7, PCDHB9, PCDHGC5, PCGF3, PCMTD1, PCP4L1, PDE11A, PDE6H, PDXK, PDZD7, PDZRN3, PEAR1, PER3, PFKFB3, PGC, PGK2, PGLYRP2, PGLYRP3, PGLYRP4, PHLDA2, PI3, PIK3C2G, PITX1, PKLR, PKP1, PKP3, PLA2G10, PLA2G2D, PLA2G2F, PLA2G4F, PLAAT5, PLCXD2, PLD3, PLEK2, PLEKHA6, PLEKHA8, PLEKHS1, PLSCR2, PLXNA4, POLD3, POLR2A, POLR3A, POM121, POTEB3, POTEC, POTED, POU2F1, POU2F3, POU3F1, POU3F2, PPARG, PPEF1, PPIAL4A, PPM1H, PPP3R2, PRAME, PRAMEF10, PRDM13, PRDM15, PRICKLE4, PRKCA, PRKCE, PRLHR, PRND, PRODH, PROM2, PRR13, PRR30, PRSS22, PRSS33, PRUNE2, PSCA, PSG11, PSG4, PSG8, PTCH1, PTCHD1, PTH, PTK6, PTPRH, PYGB, RAB25, RAB27B, RAB3B, RAB6B, RABGAP1L, RALA, RALBP1, RALGPS2, RAPGEFL1, RASAL1, RASGEF1C, RASGRP4, RASSF7, RBFOX1, RBM26, RBM33, RCOR1, RDH8, REEP3, RETNLB, REXO1, RGMA, RGR, RGS6, RGS8, RGS9BP, RHBDL2, RHD, RHOXF2, RIMBP2, RIMS2, RIT2, RNF125, RNF215, RNF39, ROPN1, ROPN1B, ROS1, RPL12, RPL24, RPL9, RPN1, RREB1, RS1, RSRC2, RTN4RL1, RTP1, RUNDC1, RUNX2, RUVBL1, RXFP3, S100A1, S100A14, S100A16, S100A2, S100A5, S100A7, S100P, SACK1A, SACK1B, SACK1E, SALL4, SAXO1, SCD, SCEL, SCN5A, SCN8A, SCNM1, SCNN1B, SCRT1, SDC4, SDCBP2, SDR16C5, SDR9C7, SEC14L3, SEC14L4, SELENOV, SEMA4G, SEMG2, SERPINA7, SERPINB11, SERPINB5, SERPIND1, SERTAD4, SF1, SF3A1, SFPQ, SFTPA1, SFTPA2, SGPP2, SGTB, SH2D4A, SH3RF2, SHISA7, SHOX, SHOX2, SHROOM1, SIM2, SIPA1L3, SIX3, SIX4, SLC10A2, SLC12A1, SLC13A5, SLC14A1, SLC19A3, SLC1A7, SLC22A10, SLC22A11, SLC22A13, SLC22A24, SLC22A9, SLC23A3, SLC26A9, SLC2A5, SLC34A1, SLC35E4, SLC36A1, SLC38A7, SLC39A4, SLC41A1, SLC45A2, SLC45A3, SLC47A2, SLC4A1, SLC4A11, SLC6A14, SLC6A20, SLC6A4, SLC6A6, SLC6A9, SLC7A11, SLC7A13, SLC7A4, SLC9A3, SLC9B1, SLCO4A1, SLITRK1, SLPI, SMC5, SMCHD1, SMG1, SMIM22, SMURF1, SMYD1, SNX31, SOS1, SOX1, SOX15, SOX5, SPACA1, SPACA4, SPAG17, SPAM1, SPANXN3, SPATA31F1, SPATA31H1, SPATA32, SPDEF, SPEF1, SPINK13, SPINK5, SPIRE2, SPMAP2, SPMIP11, SPMIP2, SPMIP3, SPMIP9, SPPL2C, SPRR1A, SPRR1B, SPRR2D, SPTY2D1, SRARP, SRC, SRCIN1, SREK1, SRMS, SRP19, SRSF6, SSMEM1, SSX4B, ST6GALNAC1, ST8SIA2, STAC, STARD6, STARD9, STATH, STK36, STPG2, STRIP2, STX1A, STYK1, SUCNR1, SULT1B1, SULT1C2, SULT1E1, SULT2A1, SULT4A1, SURF4, SYNJ2, SYT5, SYT8, SYTL2, SZT2, TAAR9, TACR1, TAFA1, TAFA4, TANC2, TANGO2, TAPBP, TAS2R13, TAS2R19, TAS2R4, TAS2R9, TBX1, TBX15, TBX4, TCF23, TCF7L2, TCP10L, TDRD10, TEF, TEKT5, TERB1, TESC, TEX101, TEX28, TEX36, TFAP4, TFCP2L1, TFDP3, TFF1, TFF2, TGM5, TGM7, TIGD4, TINAG, TIPE1, TKTL2, TLE6, TMC5, TMC7, TMEM139, TMEM151A, TMEM202, TMEM252, TMEM33, TMEM38A, TMEM63B, TMEM89, TMOD3, TMPRSS12, TMPRSS3, TMPRSS4, TMPRSS5, TNC, TNFRSF19, TNFRSF21, TNP2, TNRC18, TNS4, TOGARAM2, TOM1L2, TP53AIP1, TPH1, TPM1, TPM3, TRAF3, TRAF7, TRIM15, TRIM29, TRIM3, TRIM31, TRIM49, TRIM54, TRIM59, TRIM66, TRIOBP, TRNP1, TRPA1, TRPM3, TRPM4, TRPM8, TRUB1, TSBP1, TSHB, TSLIG3B, TSNARE1, TSPAN1, TSPEAR, TSSK6, TTBK2, TTC14, TTC22, TTC39A, TTYH2, TUBB4A, TUFT1, TWIST1, TYR, UBN2, UBXN10, UCN3, UGT1A6, UGT1A8, UGT3A1, ULBP2, UNC5D, UPK2, UPK3A, USP30, USP38, USP46, USP47, USP6, UTP15, UTP25, VANGL1, VAT1L, VILL, VN1R1, VPREB1, VPS13D, VPS29, VSIG1, VSIG2, VSTM4, WDR62, WFDC10B, WFDC2, WFIKKN2, WIF1, WIPF3, WNK3, WNT8A, XAGE5, XRCC2, XYLB, YWHAZ, ZBED5, ZBTB12, ZBTB34, ZBTB44, ZC3H10, ZC3H12A, ZC3H7B, ZCCHC13, ZFP30, ZG16B, ZIC4, ZKSCAN2, ZNF155, ZNF208, ZNF222, ZNF280B, ZNF439, ZNF440, ZNF45, ZNF467, ZNF483, ZNF488, ZNF577, ZNF587, ZNF597, ZNF605, ZNF674, ZNF69, ZNF789, ZNG1E, ZNRF4, ZSCAN4, ZSWIM1, ZSWIM8
Column: Table3.XLSX-Up-female-Gene_symbol
Caption: Click here for additional data file

Genes (335): ABCB1, ABHD12, ADAM12, ADAMTS1, ADAMTS16, ADD2, ADORA3, ADRB2, AGTR2, AIF1L, AKNA, AKT2, ALOX15B, ANGPTL1, ANK2, AOAH, APBB1IP, APOLD1, APPBP2, ARHGAP24, ARHGEF26, ARHGEF7, ARID5B, ARRDC5, ART4, ATF3, ATG4C, ATOH8, ATP6V1G2, AUTS2, AVPR1A, BACH2, BCL11A, BMP2K, BTG1, BTG2, BTK, C11orf21, C12orf42, CA10, CACNA1I, CANX, CASD1, CAVIN2, CCDC57, CCDC80, CCL21, CCL5, CCN1, CCR2, CD163, CD36, CD37, CD48, CD69, CD72, CD84, CD8B, CD96, CDK9, CEACAM21, CEBPD, CELF2, CEP120, CHI3L2, CHRDL1, CLDN5, CLEC10A, CLEC2D, CMKLR1, CNKSR3, CNR1, CNTNAP2, COL4A3, COL4A4, CPXM1, CREB3L2, CRLF1, CRTAM, CRX, CTAGE1, CTSG, CTSW, CXCL12, CXCL6, CXCL9, CXCR4, CYP1B1, CYP26B1, CYTIP, DCLK1, DDIT4, DIRAS2, DMD, DNAJB4, DNAJB7, DOCK8, DPP10, DPT, DUSP1, DUSP2, EBF1, EBI3, EEF2, EFCAB6, EIF1AY, EIF3A, EMP1, ERRFI1, EVL, F2RL3, FAM107A, FAM162B, FCMR, FCRL1, FGD3, FGFR1, FILIP1, FKBP5, FOS, FOXP2, FREM1, FYB1, GADD45B, GAL, GALNT16, GAPT, GCSAM, GGTA1, GIMAP1, GIMAP5, GIMAP7, GLIPR1, GNG4, GNG7, GP1BA, GPR171, GPR183, GZMK, HAS1, HCLS1, HECTD2, HGSNAT, HMOX1, HNRNPA0, HOXB1, HSP90B1, HSPA13, HTN3, HVCN1, IGF1, IKZF1, IL16, IL2, IL33, IL6, IL6ST, IL7R, IPO7, IRAG2, ITGAD, ITK, ITM2A, JAK1, KANK1, KCNE4, KCNJ12, KCNK2, KIF26B, KLF8, KLF9, KLHL13, KLHL6, KLRC1, KLRG1, KLRK1, LAPTM5, LGI1, LHFPL6, LIFR, LIMS3, LONRF1, LOX, LRRIQ3, LY86, LYVE1, MADCAM1, MAP1B, MAP3K1, MAP4K1, MDFIC, MEDAG, MGAT4A, MID2, MMP19, MRNIP, MRO, MS4A7, MUC2, MVB12B, MYC, MYCT1, MYO1B, MYRIP, NAPSA, NCKAP1L, NEXN, NFATC1, NFIL3, NGFR, NIBAN1, NIBAN3, NLGN4X, NME9, NOP56, NR4A1, NTRK2, NUDT10, NUDT11, OGN, OSR2, P2RY12, PACSIN1, PAG1, PAIP2, PARP11, PCNX3, PDCD1, PDK4, PI16, PIK3R1, PIK3R3, PKD1L3, PLN, PLTP, PNRC1, POLR1E, POU2F2, PPM1B, PPM1D, PRKAR1A, PRKCB, PSAT1, PSD2, PSIP1, PTGER3, PTX3, PVRIG, RAB39B, RASD1, RASGRF2, RASGRP2, RASSF1, RCSD1, RECK, REL, RERGL, RGS1, RGS2, RHOBTB3, RNASE6, RPL18A, RPS2, RPS28, RSPO2, S1PR1, SACS, SCARA5, SCRG1, SEMA3D, SERPINE1, SERPINE2, SERPINF1, SESN1, SETBP1, SFRP1, SGCG, SGK1, SH3BP5, SHISA3, SHPRH, SLA, SLAMF6, SLC19A2, SLC31A2, SLC7A5, SLC9A9, SLIT3, SLITRK3, SPMAP1, SRGN, STAG3, STAR, STAT4, STK4, SUSD3, SVEP1, SYNE1, TAGAP, TBX21, TCF7, TF, THBS1, TM6SF1, TMEM131L, TMEM156, TMEM38B, TMPRSS13, TNC, TNIP3, TNNT3, TP53INP1, TPGS2, TRHR, TRIB3, TRIM60, TRIM63, TRIML2, TSC22D3, TSGA13, TSPAN7, TTN, USP51, USP9Y, VWF, WDFY4, WT1, ZBTB10, ZBTB16, ZFP36, ZNF22, ZNF257, ZNF331, ZNF831, ZP4
Column: Table3.XLSX-Down-female-Gene_symbol
Caption: Click here for additional data file

Paper: PMC9643577 (part 4 of 4)
